Paper: PMC7048968
Gene lists read by software from the paper's tables and supplementary files (Rummagene). Names were converted to human gene symbols, whatever the organism studied; row order is not kept.

Column: v1.xml-Table_2-Gene
Genes (6): ERCC1 ERCC2 ERCC4 ERCC5 XRCC1 XRCC3
